Paper: PMC11762535
Gene lists read by software from the paper's tables and supplementary files (Rummagene). Names were converted to human gene symbols, whatever the organism studied; row order is not kept.

Column: 12906_2024_Article_4718.nxml-Table_3-Name
Genes (10): BCL2, CDK2, EGFR, ESR1, MCL1, MMP2, MMP9, PARP1, PPARG, SRC

Column: 12906_2024_Article_4718.nxml-Table_5-Bioactive_common_target_drug-autophagy
Genes (66): ABCB1, ABCC1, AKR1C3, ALOX12, ALOX5, APEX1, APP, AR, AURKA, AURKB, AXL, BCL2, BRD4, CA12, CDK1, CDK2, CDK4, CDK5, CDK6, CDK9, CSNK2A1, CYP19A1, CYP1A1, DNMT1, DPP4, DRD2, DYRK1A, EGFR, ESR1, ESR2, F2, FGFR1, GLO1, HSP90AB1, IGF1R, IP6K2, KDR, KIT, MAOB, MCL1, MET, MMP13, MMP2, MMP9, NOX4, NTRK2, PARP1, PGD, PIM1, PKM, PPARG, PTGS1, PTPRS, RAD52, RIPK1, RXRA, SERPINE1, SIRT5, SRC, TERT, TNKS, TNKS2, TOP2A, VEGFA, XBP1, XDH

Column: 12906_2024_Article_4718.nxml-Table_5-Bioactive_common_target_drug-apoptosis
Genes (66): ABCB1, ABCC1, ABCG2, AKR1C3, ALOX12, ALPL, APEX1, APP, AR, AURKA, AXL, BCL2, BRD4, CA12, CDK1, CDK2, CDK4, CDK5, CDK6, CSNK2A1, CSNK2A3, CYP19A1, CYP1A1, DNMT1, DPP4, DRD2, DYRK1A, EGFR, ELAVL3, ESR1, ESR2, F2, FGFR1, GLO1, HSD17B1, IGF1R, KDR, KIT, LCK, LIMK1, MAOB, MCL1, MET, MMP12, MMP13, MMP2, MMP9, NOX4, NTRK2, PARP1, PKM, PPARG, RAD52, RIPK1, RXRA, SERPINE1, SIRT5, SRC, TERT, TNKS, TNKS2, TOP2A, TTR, VEGFA, XBP1, XDH
